Paper: PMC2735947
Gene lists read by software from the paper's tables and supplementary files (Rummagene). Names were converted to human gene symbols, whatever the organism studied; row order is not kept.

Column: bbi-2008-329.nxml--Symbol
Caption: 7. The most specific terms are ‘notochord development’ (GO:0030903) and ‘embryonic organ development’ (GO:0048568). **Table 2**  Genes in the Biological Process GO category ‘embryonic organ development’ (GO:0048568). The expression profile of this GO category is affected by the interaction between FLT3 status and expression-based prognostic score (see Fig. 7). Genes in the also significant offspring term ‘notochord development’ (GO:0030903) are written in boldMYST3SH2B3MED1RARGTINAGROR2FOXF1FOXF2FOXL2SHHSHOX2MLLOVOL2GLI3GLI1GLI2NOG
Genes (17): FOXF1, FOXF2, FOXL2, GLI1, GLI2, GLI3, KAT6A, KMT2A, MED1, NOG, OVOL2, RARG, ROR2, SH2B3, SHH, SHOX2, TINAG
